Paper: PMC6869467
Gene lists read by software from the paper's tables and supplementary files (Rummagene). Names were converted to human gene symbols, whatever the organism studied; row order is not kept.

Column: CPR-52-e12629-s001.docx-0-Table_S1_Primer_Sequences_for_RT-qPCR_1
Caption: for each one of the independent experiments. The primers used are listed in Table **S1**  Click here for additional data file
Genes (16): SNAI2, TGFBR1, SNAI1, COL3A1, IL1B, TGFBR2, TWIST1, CDH5, VCAM1, COL1A1, TAGLN, IL6, CXCL8, NOS3, ICAM1, CNN1
